Source: Rummagene, which extracts columns of genes from supplementary tables. Genes are given as human symbols even where the study used another organism, and not in the table's order.

Genes (235): ACAD11 ACAP1 ACTG1 ACTMAP ADAMTS6 ADGRB1 AFF3 AFMID AK6 ANAPC11 ANAPC15 ANK3 ANO10 AOPEP AP2M1 ARIH2 ARMCX2 ARSA ARSJ ATP11B ATP5PF ATP6V1C1 BANF1 BEX2 BICDL1 BMP4 C2CD5 C5orf24 CACNB3 CALM1 CAPNS1 CASP6 CAV1 CCDC22 CCNL2 CD40 CDCA3 CDR2L CEP70 CHMP2A CHRNA5 CHUK CHURC1-FNTB CLK3 CLK4 CMTR1 COMMD4 COP1 COQ6 CPA4 CREM CTSA CTSL CUTA CXADR CYREN DDB2 DDX17 DLGAP4 DND1 DPPA2 DYNC1I2 E2F6 E2F8 EDN2 EED EEF1A1 EEF1D EIF2B4 EIF5A ELOC ELOF1 EMC10 EML2 EVA1A EWSR1 FAABTP FAHD2A FAM185A FANCI FASTKD2 FAXC FGF1 FHIP1B FKRP FOXN3 FRG1 FXYD5 GMPPA GNB1 GRINA GSTA4 GTF3C5 HNRNPA2B1 HSD17B10 HSP90AB1 HUS1 IMMP1L INPPL1 IP6K2 IQCJ-SCHIP1 KANSL2 KARS1 KIF17 KLC1 KLHDC8B LAMTOR4 LCTL LETMD1 LGALS8 LRRC28 LTBP4 LY6G5C MAGEA4 MAP3K4 MAT2B MDC1 METTL21A METTL23 MIF4GD MIOS MOB3B MRPL23 MRPL36 MRTO4 MTA3 MYL12A MYL6 MYO19 NASP NBR1 NCOA3 NDUFAB1 NDUFB4 NDUFV1 NDUFV3 NFIB NHEJ1 NIN NMU NOL3 NSMCE2 NTM ODF2L ODR4 ORC6 OSGEP OXLD1 PAK4 PCLO PCM1 PDSS1 PEX7 PHB2 PISD PKIG PLEKHA8 POP5 PPCS PPIP5K1 PPP2R2C PRC1 PSME3 PSME3IP1 PTHLH PTK2 PUS10 QTMAN RABGEF1 RBM26 RECQL REPS1 RFC4 RMI2 RMP64 RNPS1 ROBO3 RUSC1 RWDD2A S100A5 SELENOO SEMA4C SERPINB6 SLC25A37 SLC25A40 SLC44A2 SMUG1 SNRNP35 SOD1 SPATS2L SPG7 SRSF2 SSBP1 STAMBP SUB1 SUCLG2 TAB2 TAF15 TAF6 TANGO2 TBCD TBL3 TELO2 TEN1 TGIF2-RAB5IF TIAL1 TLCD4-RWDD3 TMBIM6 TMEM107 TMEM139 TMEM170A TMEM18 TMEM205 TNRC6C TRMO TRMT2B TSLIG1 TTLL3 TXNRD2 UBA52 UBE2D3 UBE2Q2 UBXN11 UQCC5 WDR54 WDR76 WLS ZBTB25 ZCCHC9 ZMAT3 ZNF235 ZNF582 ZNF598 ZNF776 ZSCAN2
Column: 41388_2025_3375_MOESM8_ESM.xlsx-Sheet1-Unnamed_4

Genes (302): ACAP1 ACSF3 ACTN1 AFMID AGER AIG1 AK5 AKT2 ALKBH6 ANAPC11 ANAPC13 ANAPC15 ANAPC16 ANXA2 AOC2 AP2M1 ARIH1 ARL9 ATE1 ATF1 ATP5F1E ATP5MC2 ATP5MG BANP BCAR1 BOD1 BRPF1 BSG C19orf12 C21orf58 CAPS CAPZB CARD19 CCDC14 CCNH CCT8 CDIPT CDK5RAP2 CENPW CEP131 CHCHD7 CHD3 CIRBP CLK3 CLN6 CMC2 CNBP CNOT3 COA1 COA5 COQ6 COX16 CPSF6 CREBZF CREM CRTC2 CS CTDSP1 CUTA CYB5D2 CYRIB DAD1 DCTD DDX17 DDX5 DENND5A DERL2 DFFA DISP1 DMAC2 DMKN DNAJB6 DNPH1 DOHH ECSIT EEF1A1 EEF1D EEF1E1 EEF1G EIF3E EIF4E ELOC ELP6 ENO1 ENO3 EPB41L1 EPB41L2 ERI3 ESYT2 EVA1A EXOSC7 FAAP20 FAH FAHD2A FAM193B FASTK FDPS FEZ2 FHL2 FIZ1 FKBP1A FRA10AC1 FXYD5 GOSR2 GPBP1L1 GPR137 GRPEL1 GSTK1 GTF3C6 HAUS4 HELQ HNRNPC HNRNPD HNRNPK HYI IBTK ILKAP INO80E ITGB1BP1 KARS1 KCNN1 KCTD18 KEAP1 KIF23 KRT10 KRTCAP2 LDB1 LDHB LMO1 LRR1 LRSAM1 LTBP4 LYN LYRM1 MAGOHB MAPRE2 MCL1 MCM4 MECP2 METTL26 MFF MGAT4B MGME1 MLH1 MNAT1 MRPL24 MRPL27 MRPL30 MRPS27 MSTO1 MYADM MYEOV MYO1B NAE1 NASP NAT1 NCOR1 NDST1 NDUFAF1 NDUFB11 NDUFV3 NEDD8-MDP1 NETO2 NIPA2 NME1-NME2 NOP56 NPRL2 NQO2 NTPCR OARD1 OCIAD2 OSGEP OXLD1 PABPC1 PACS2 PAIP1 PARK7 PCID2 PDLIM4 PHF23 PHLDB2 PICK1 PISD PKIG PKM PKMYT1 PLEKHG2 PMM2 POLD1 POLD4 POLL POLR3C POPDC3 PORCN PPIA PPP1R16A PQBP1 PRDX1 PRR13 PRR15 PRRC2B PSMA1 PSMD6 PTBP2 PTPA QARS1 QTMAN RAB5IF RABGGTB RACGAP1 RASSF7 RBM25 RBM38 RBM4 RBM4B RECQL4 RMP64 RNASEH2B RNASEK RNF146 RNH1 RNPS1 RPL21 RPL23A RPL26 RPL26L1 RPL28 RPL3 RPL34 RPL35A RPL37 RPL6 RPL7 RPN1 RPS14 RPS15A RSRC1 RWDD2A S100A5 SAA1 SAMD4B SCAF11 SDR39U1 SEC23B SGO1 SHISA5 SIRT6 SLC20A2 SLC35H1 SLC52A2 SMAD3 SNORC SNRPA1 SNRPD2 SP140L SPHK1 SRSF5 STAMBPL1 STMN1 STX8 STXBP2 SUPT20H SYNJ2BP-COX16 TAGLN TARBP1 TEX10 TGIF1 THOC2 TIAL1 TLE3 TMCO1 TMEM177 TMEM205 TNC TRAPPC12 TRAPPC3 TRMO TSC1 TSC22D1 TSPAN4 TXNRD1 TXNRD2 U2AF1 UBA52 UBE2E3 UBE3B UPRT UQCR10 VMA22 VRK1 WDFY2 WHR1 XRCC3 YWHAE ZFP41 ZFP57 ZNF16 ZNF202 ZNF283 ZNF384 ZNF576 ZSWIM7
Column: 41388_2025_3375_MOESM8_ESM.xlsx-Sheet1-Unnamed_5

Genes (284): ACIN1 ACOT7 ADAT2 ADGRB2 ADSL AFMID AKT2 ALG3 ALG5 ALKBH6 ALPL AMMECR1L ANAPC15 ANO8 ANXA2 AQP1 ARFRP1 ARIH2 ASIC3 ASXL1 ATOSB ATP10A AURKA AUTS2 B4GALT2 BAG1 BOC BORCS8-MEF2B BPTF BRPF1 C16orf95 C8orf58 CACNB3 CBX5 CC2D1B CD47 CDCA3 CDK2AP2 CDKN1A CFAP20DC CFL1 CHID1 CHLSN CHMP2A CHST12 CLEC11A CNN2 CNOT1 CNTNAP3 COMMD5 COMT CORO2A COX4I1 CREM CSTF2 CTPS2 CTSL CYP2R1 DCTN2 DENND5A DHRS2 DHX29 DKK3 DNAJB12 DPH7 DUSP11 DYNC1LI2 EEF1D EIF2B5 EIF3K ELP6 ENSA ENTPD5 EOLA2 ETFBKMT FADS1 FAM241B FANCA FASTK FH FIS1 FKBP15 FKBP8 FLOT1 FRS3 FSTL1 FURIN GABPB1 GIN1 GIPC1 GMNN GNAI2 GPN3 GPR161 GSS GYG1 H2AZ1 H2BC15 H4C8 HDAC5 HEMK1 HMGB2 HNRNPH1 HNRNPH3 HPS3 HSCB IGF2 IGFBP6 IL18 IL32 INTS1 IRF2BP2 IVD KIAA0232 L3HYPDH LBX2 LIN54 LRP8 LRRC23 LRRC28 LRRFIP2 LTBR MAD1L1 MAGEA4 MAGOHB MBD3 MDK MDM2 MELK MESD METTL21A METTL23 MFGE8 MFSD11 MICAL2 MIX23 MLH1 MORF4L2 MRI1 MRPL51 MRTFA MTHFS NAE1 NAP1L4 NCBP2 NCOA6 NCOR2 NDUFA3 NDUFB10 NEK11 NME4 NME6 NPLOC4 NSA2 NTAQ1 NUP54 ODF2 OSBPL9 PACSIN3 PAGE2 PALLD PARD3 PARP6 PCGF5 PDCD5 PEX1 PEX16 PGM3 PHB2 PHF5A PIGT PIGV PKM PLXNB1 POLL POLR3H PPARG PPIL2 PRDX1 PRH1 PRMT2 PSME3IP1 PSME4 PTK2 PUF60 RALGDS RASA2 RBFOX2 RBM17 RBM4B RBM6 RCC1 RCOR3 RDH14 RELA RGS4 RPGRIP1L RPL17 RPL17-C18orf32 RPL23A RPL6 RPP14 RPS6KB2 RPSA RPUSD1 RRAS2 RSRC1 RTN2 RUSC1 RWDD3 SCAP SCO2 SCRN2 SDR39U1 SDSL SEC31A SEC61A2 SGO1 SIRPA SIRT3 SLC39A1 SLC4A2 SLC50A1 SMAGP SMIM19 SNRNP40 SNX8 SPHK1 SPNS1 SRSF5 STAT6 STRADA SUV39H2 SYNGR1 TAF1D TBKBP1 TCERG1 TCF25 TCF7L2 TENM3 TESC TICRR TINF2 TLE2 TMCO4 TMEM258 TNNT1 TOP6BL TPD52 TPK1 TRMO TRMU TSPAN4 TSPAN9 TTC32 TTYH3 TUBGCP4 UBA52 UBE2J2 UBL5 UEVLD UPRT VPS52 WDR73 WHR1 WNK2 XKR9 YBX3 YIF1B YIPF6 YWHAZ ZBED11 ZBTB25 ZBTB35 ZC3H18 ZDHHC4 ZDHHC7 ZGPAT ZNF185 ZNF232 ZNF235 ZNF33A ZNF45 ZNF76
Column: 41388_2025_3375_MOESM8_ESM.xlsx-Sheet1-Unnamed_6

Genes (285): AAMDC ABHD3 ACD ACTA2 ADAP1 AEN AHNAK ALG13 ANKRA2 ANXA2 AP2S1 APEX1 APOO ARMC9 ASB1 ASCC1 ATG16L1 ATP5MG ATP6V0D1 ATXN7L2 BANF1 BBC3 BCL6 BDH1 BMAL2 BMPR2 BUB1 BUD23 C12orf57 C17orf75 C19orf25 CAMK2D CBX3 CCDC124 CCDC137 CDK2AP2 CDK5RAP3 CES2 CFL2 CHD1L CHLSN CHPT1 CLDN12 COA1 COA5 COL9A2 COMTD1 COPS7A CPNE1 CRTC2 CSNK1A1 CSTF1 CTPS1 CTSL CXXC5 DBP DCAF1 DDX10 DDX46 DMPK DNAAF19 DNAJB12 DNAJB6 DPH2 DPP9 DTWD1 DUT ECHDC2 EEF1D EIF3E EIF4B EIF5A ELP6 EMID1 ENKD1 ENSA EOLA2 ERCC1 ERH EXOSC2 FAN1 FKBP2 FOXM1 FUOM FUZ GATA3 GLT8D1 GNAI2 GNAS GPANK1 GPR39 GPRC5C GRWD1 GSTT2B GUK1 HAGHL HAUS1 HM13 HMGA1 HMGB3 HMGN3 HNRNPA2B1 HNRNPH3 IKBKG IL17B IL4I1 ING4 ITGB1BP1 ITGB3BP ITSN1 JADE2 JDP2 KAT14 KIAA1217 LAMA2 LRP11 LRPPRC LYSET MAGED2 MAP3K4 MAP3K7CL MAP4 MAPK7 MB MBD3 MBD4 MEF2B MELK METTL26 MFSD11 MICB MLF1 MMP24OS MOCS2 MRPL18 MRPL9 MRPS28 MT1X MTA2 MTCH1 NACC2 NAGPA NCOR2 NDUFA10 NDUFV3 NET1 NETO2 NF2 NFYB NIF3L1 NIPA2 NMT2 NOL3 NRP1 NT5C3B NT5DC2 OGFOD3 ORAI1 OXLD1 PACRGL PCDHGA1 PCGF5 PCMT1 PDCD2 PDIA3 PDLIM4 PDLIM7 PEX11B PHC2 PHGDH PICALM PIGT PIK3CD PLEKHJ1 PLXNB2 PNISR POLD2 POLD4 POLL POLRMT POP5 PPCS PPOX PRCD PRICKLE3 PRXL2A PSMA1 PSMG3 PSRC1 PTGR1 PTPA R3HDM1 RABGGTB RAP1GDS1 RASSF7 RB1CC1 RBBP7 RBIS RBM14 REPS1 REXO2 RNF6 RPL13A RPL15 RPL21 RPL22 RPL23 RPL29 RPL32 RPS10 RPS19 RPUSD3 RRAS2 S100A13 SAE1 SAFB SDC2 SEC31A SEPTIN9 SERF2 SGO1 SHMT2 SLC12A9 SLC14A1 SLC35G1 SLC39A7 SMAD3 SNAP47 SNRNP70 SNRPE SQOR SQSTM1 SRSF5 SSBP4 STMN1 TAF1C TAF1D TARDBP TBC1D7 TCAIM TCEAL1 TFAP2C TFPT TLE3 TM2D1 TM4SF1 TMEM147 TMEM256 TPM1 TRAK1 TRMT61B TRMU TUBB TYSND1 U2SURP UBA1 UBE2C UBE2E3 UBQLN1 UBTF UBXN1 UCKL1 UQCC5 USP5 VCF2 VRK1 WBP1 WDFY2 WDR27 WDR37 XRCC3 YDJC YIF1B YIPF2 ZDHHC7 ZFTRAF1 ZGRF1 ZNF205 ZNF384 ZNF431 ZNF576 ZNF580 ZNF688 ZNF783 ZSWIM7
Column: 41388_2025_3375_MOESM8_ESM.xlsx-Sheet1-Unnamed_7

Genes (320): ABCB7 ABCC4 ABI1 ACACA ACAD10 ACOX3 ACP6 ACSL3 ADGRG1 AGAP3 AGAP4 AIG1 AKT3 ALG5 ALPK1 AMOTL1 AMZ2 ANAPC2 ANKRD18B ANKRD52 ANO10 ANXA2 ANXA8 AOX1 AP1G2 AP1M2 APPL2 ARL6 ARRB2 ASH2L ATXN7L1 AUP1 BAP1 BCAP29 BEX3 BICC1 BIN1 BIRC7 BLOC1S2 BMAL1 BOLA1 BRIP1 BRMS1 BUB3 C12orf75 C1QTNF2 C22orf39 CAMK2B CARS2 CASP6 CCDC32 CCDC93 CCNB1IP1 CDHR3 CDK14 CDKN3 CDPF1 CEP112 CEP152 CEP170 CEP63 CFAP300 CHAF1A CHMP4A CLK3 COL4A2 COL6A2 COPS2 COX17 CPLANE1 CSNK1E CTDNEP1 CTSC CYGB DCBLD1 DDB2 DDR2 DELE1 DEPDC5 DLGAP4 DNM1 DYNLL1 E2F6 EEF1D EFCAB11 EHMT1 EIF4G1 ELP4 EPS15L1 ERV3-1 EVC FAABTP FAAH2 FAM120AOS FAM149A FAM151B FAM193B FAM76B FANCI FBXO44 FBXW2 FDPS FDXR FKBP9 FLT1 FRMD5 FRMD6 GAK GANC GAREM2 GARNL3 GGA1 GLRX3 GMFB GMPPA GNGT1 GOLT1B GPATCH2L GPR161 GPSM2 GRHPR GSAP GSPT1 GSTP1 GTPBP3 H2AZ2 HCN3 HDAC8 HECTD1 HM13 HMBOX1 HMG20B HMGN1 HNRNPA2B1 HOXC4 HP1BP3 HPS4 IFT54 ILF3 IMMP1L IP6K1 IRS1 ITGB3BP ITPR2 KCNC3 KHK KIF17 KIF3C KMT5B KRABD3 LARP7 LCMT1 LCTL LIN52 LRRC14 LRRC4C LRRFIP2 LYPLAL1 MAPK8 MARCHF3 MCFD2 MED24 MELK MMS19 MROH1 MRPL23 MUS81 MVD MYNN MYSM1 NADSYN1 NBDY NBPF8 NBPF9 NBR1 NDUFS7 NFYC NIN NMB NOLC1 NR2C1 NRF1 NUP88 NXN OPA3 OSBP2 OSBPL3 OSCP1 P3H1 PAAF1 PALLD PAM16 PAQR4 PARP3 PARPBP PAWR PCM1 PDCD6IP PDHB PDHX PDXDC1 PEX13 PEX7 PHF21A PHTF1 PIDD1 PITRM1 PLD3 PLEKHA6 PLEKHG2 PPHLN1 PPIL2 PPP2R5E PRB3 PRDM5 PRIM2 PRIMPOL PRKRIP1 PRP4K PRPF31 PSMC4 PSMG2 PTMS PTPN11 RABGEF1 RAI14 RBCK1 RBM7 RCC1 RECK REEP1 RIC8A RIMKLB RIN3 RMP64 RNF180 RNH1 RPL32 RPLP0 RPRD1A RPS2 RPS7 RSF1 RUSC1 SAAL1 SAMD5 SAXO2 SCAF4 SEMA4C SGSM2 SH3RF2 SHC2 SHCBP1 SHKBP1 SLC19A1 SLC29A1 SLC68A1 SNAP47 SNRPN SNX1 SNX5 SOX6 SPATA20 SPC25 SPG7 SSH2 SSH3 STARD13 STK11 STK40 SUCLG2 TASOR TBC1D7 TCF25 TCF7L2 TCFL5 TELO2 TFE3 TLE1 TM7SF3 TMCC1 TMEM107 TMX2 TNIK TPM3 TRAIP TRIQK TRMT13 TROAP TSTD1 TXNRD2 UBE2Q2 UBL5 UBXN11 UEVLD UXS1 VKORC1 VPS26C VPS36 VRK2 WDPCP WDR27 WDR55 WDR62 WDSUB1 XPNPEP3 YIPF2 ZBTB25 ZBTB7B ZFP28 ZNF140 ZNF226 ZNF561 ZNF589 ZNF598 ZNF655 ZNF746 ZNF84 ZSCAN31 ZWILCH
Column: 41388_2025_3375_MOESM8_ESM.xlsx-Sheet1-Unnamed_8

Genes (309): ABCC5 ABI2 ABR ACAD11 ACAD8 AFMID AGAP1 AKT2 ALG13 ALKBH1 ALKBH4 ALKBH6 ANAPC11 ANAPC7 ANKLE2 AP1S2 APRT ARHGAP23 ARHGEF10L ARMC6 ASPH ATF7IP ATP5PB ATXN2L AUP1 B9D1 BDH1 BMP1 BRWD1 C1orf159 CABIN1 CAPRIN2 CARM1 CARS2 CBARP CCDC14 CCDC51 CD44 CDK5RAP1 CELF1 CENPS-CORT CHERP CHFR CHID1 CLK1 CLK3 COL6A2 COQ9 CRBN CRELD1 CS CSNK1E CTNNB1 CTTNBP2NL CYB5R5 CYBRD1 DBNL DCBLD1 DDX31 DDX39B DEF8 DENND5A DERL2 DHX8 DIDO1 DIP2A DIP2C DIS3L2 DNAJA4 DOCK5 DOCK7 DOT1L DPCD DPF1 DPY30 DPYD DYNLL1 DYRK1B E2F6 EFCAB11 EFHC1 EIF3E EIF3M EIF4B ELOF1 ENO2 EPC2 EPHB2 ERI3 ERVK3-1 ESPL1 ETV4 EXD3 EXOSC2 FAM185A FAM91A1 FBLN1 FBRSL1 FBXO32 FBXW2 FCF1 FDPS FHIP2B FOXO3 FOXRED1 GALT GGH GLS GMPPA GMPR2 GPX4 GUK1 HCFC1 HELB HERPUD1 HMG20B HNRNPA1 HNRNPA2B1 HNRNPK HNRNPR HOXC4 HPS1 HYAL3 IDH3A IFNAR1 IL15RA ILK IMMP1L ING4 ING5 IP6K2 IRAK1 IST1 ITGB3BP JPH2 KCNMA1 KHK KIF7 LAS1L LCTL LONRF1 LRP6 LRRFIP1 LY6K LYPLA1 MACROD1 MAP2K7 MELTF MEMO1 METTL17 MFF MGME1 MGST1 MGST2 MINK1 MIS18BP1 MKS1 MLST8 MMS22L MOK MPHOSPH9 MRI1 MRPL9 MRPS22 MSTO1 MTIF3 MTRR MUTYH NADK NADSYN1 NAF1 NAGLU NASP NCK2 NDE1 NDUFAF5 NDUFB5 NDUFS7 NDUFV3 NEK9 NHLRC3 NIF3L1 NOL11 NONO NOXA1 NSUN7 NTAQ1 OBSL1 OXR1 PAEP PAK1 PARPBP PATZ1 PCBD1 PCNX2 PDCD2 PEA15 PEX2 PFN2 PHLPP2 PIF1 PJA1 PLAC8 PMM2 PMPCB POLD2 POLG2 POLH POLR1D PPIA PPIH PPP1CA PPP1R37 PPP2R1B PRKCA PRMT2 PRSS23 PRTG PRXL2B PSPC1 PSRC1 PTAR1 PTBP1 PTOV1 PTRH2 PUS1 RAB10 RALB RANGRF RAP1GDS1 RBM39 RBM4B RDH11 RECK RMP64 RNF130 RPE RPL28 RRP9 RSRP1 SCLT1 SCYL1 SDF2 SEC24A SENP6 SETD4 SETD5 SFXN1 SFXN5 SLC25A51 SLC30A5 SLC44A3 SLC4A8 SLTM SNAP47 SNRPA1 SNX4 SNX5 SPAG5 SPOUT1 SREBF2 ST7 ST7L SUMF1 TACO1 TAF4 TCF3 TCTN3 TEAD1 TIMM17B TKT TMEM183A TMEM184B TMEM260 TMEM59 TMEM91 TNC TNPO2 TOP1 TRIM39 TRIM4 TRIM8 TRMT44 TSNARE1 TTLL5 TUBGCP3 TULP4 UBR4 UFSP2 UROS USP10 USP21 USP33 USP45 VAPB VPS45 WTAP YEATS2 YLPM1 YY1AP1 ZFAND5 ZFP82 ZHX1-C8orf76 ZNF282 ZNF410 ZNF512 ZNF532 ZNF544 ZNG1E
Column: 41388_2025_3375_MOESM8_ESM.xlsx-Sheet1-Unnamed_9

Genes (308): ABCF3 ACSS2 ADGRB1 ADGRB2 ADH5 ADSL AGTPBP1 AIG1 AKT2 ALDH1L1 ANAPC10 ANKS3 ARHGAP26 ARMC8 ASL ASXL1 ATM ATRX AURKB AVL9 BBS9 BCAP29 BDH1 BKGD BMP4 BRCC3 BTN3A3 C12orf75 CALCOCO1 CALCOCO2 CAPN15 CARMIL1 CARMIL2 CBARP CBY1 CCT7 CD72 CDC27 CDC42SE2 CDIN1 CDK11A CDK8 CEP350 CHD1L CHID1 CHMP4A CIAPIN1 CKLF-CMTM1 CLINT1 CLK1 CMC1 CNRIP1 COG4 COPS5 CPNE7 CRLF1 CSMD1 CSNK1A1 CSNK1E CTTNBP2NL DARS2 DCAF5 DDX11 DDX31 DENND5A DHRS11 DMAP1 DMKN DNAJC10 DOCK1 ECD EIF4E2 ELAVL1 ELFN2 ELMOD1 EMB EMC9 EMID1 ENDOV ERCC6 EXTL2 FAM149A FAM227B FAM3A FAP FBXO38 FDXR FGFR4 FMR1 FOXM1 FRMD6 FSTL1 GABRG3 GLI4 GLMP GPHN GPNMB GPR137B GPR161 GSDMD HAP1 HDAC5 HDGFL2 HEBP1 HECTD1 HMGN1 HMGXB3 HNRNPA2B1 HPS4 HRAS HRH1 HSD11B1L IGSF8 INTS10 IPO4 IPO7 ITSN2 JARID2 KHDC1 KIAA0319L KLHDC10 KRABD3 LAMA4 LAMP3 LARP6 LMNB2 LRBA LRCH1 LRRC38 LRRN4 LSS LYPLA2 LZIC MACROH2A1 MAGI1 MAN1B1 MAP4K2 MARCHF2 MATR3 MCOLN1 MCRIP1 MDM4 MELK MELTF METTL21A METTL27 METTL9 MFSD11 MGAT4B MIA3 MIB2 MICALL2 MOCOS MOK MOV10 MRPL55 MSANTD3 MSANTD3-TMEFF1 MTAP MTMR11 MYOM2 NAA38 NAXE NBL1 NCAPD3 NCAPH2 NDUFA10 NDUFS2 NECAP2 NETO1 NR2C1 NRDC OCIAD2 OS9 OSGEPL1 PALS1 PAM PCBP2 PCED1B PCSK7 PDCD5 PDCD6 PDE6D PDGFC PDLIM7 PDSS1 PDZD7 PER3 PFAS PHF1 PIGT PIH1D1 PITRM1 PLEKHB2 PLSCR1 PLSCR3 POFUT3 POLM PPP1R12C PPP2R5C PQBP1 PROSER1 PRPF31 PRRC2B PSRC1 PTRH2 PXN RAB11FIP5 RAB8A RBBP8 RCC1L RFX7 RGS12 RGS5 RHOT2 RIMBP2 RIN1 RIPOR1 RNF103-CHMP3 RPLP0 RPS29 RSBN1L RUSC1 RWDD3 RWDD4 S100A2 SAMD11 SAMD12 SANBR SBF2 SCARA3 SDAD1 SEC14L1 SFXN1 SGCG SHROOM1 SHTN1 SIKE1 SLC14A1 SLC24A3 SLC25A29 SLC29A4 SMIM7 SMUG1 SNRNP35 SNRPD2 SNRPN SNX5 SPAG5 SPAG9 SPG7 SPRED2 STAC STARD3 STXBP5L SYNJ2 TBP TCEA2 TELO2 THOP1 TJAP1 TKFC TMEM138 TMEM230 TMEM259 TMEM91 TMOD2 TNFRSF9 TNK2 TNNT1 TPCN1 TPGS2 TPM1 TPM2 TRIM6 TRIQK TRMT1 TSFM TUBGCP4 TUBGCP6 U2AF1L4 UBE2E2 UBE2K UBOX5 UBXN6 UNK USP30 USP40 WDR27 WNK2 YEATS4 ZBED5 ZBTB44 ZCCHC7 ZDHHC23 ZFAND1 ZFP14 ZFP69 ZMAT3 ZNF114 ZNF141 ZNF24 ZNF283 ZNF320 ZNF544 ZNF655 ZNF684 ZSCAN16
Column: 41388_2025_3375_MOESM8_ESM.xlsx-Sheet1-Unnamed_10

Genes (272): ACACA ACTMAP ADCY1 ADNP AFMID ALG12 ALKBH6 ANKHD1 ANKRD13B ANKRD18B ANLN ANTXR1 AP5Z1 APOBEC3H ARHGAP40 ARHGAP5 ARHGEF25 ARID1A ARMCX5 ARMCX5-GPRASP2 ASTN1 ATG16L1 ATN1 ATP5PB ATP6V0A1 ATRN ATXN2L BAP1 BCAP29 BCL2L1 BCL7C BDH1 BORA BRAT1 BRI3 BUD23 C17orf67 C21orf58 C8orf76 CAB39L CAMK2D CAMKMT CARMIL2 CBFA2T2 CBX5 CCDC122 CCDC74B CCDC88A CCNB1IP1 CCNH CDK1 CDKL3 CDV3 CEBPZOS CELSR2 CENPS-CORT CHCHD10 CIRBP CLASRP CLN3 CNTROB COL6A3 COPS3 CREB1 CRLS1 CUEDC1 DAP DAZAP1 DDX5 DENND1A DHX16 DIS3L2 DNASE1 DOCK5 DRAM1 DRAP1 ECHDC2 EDF1 EEF1B2 EEF1E1 EIF3E EIF3M ELOVL5 ENSA ERVK3-1 EXOC3 FARP1 FCSK FDPS FHOD1 FNBP1 FRMD6 GAREM1 GAS2L1 GDF15 GIGYF2 GLYR1 GMPR2 GOSR2 GRAMD1C HAUS2 HDAC7 HDLBP HNRNPA1 HNRNPA2B1 HPS4 HTRA2 IFI27L1 IFT122 ING5 INTS7 IRS1 ITGB1BP1 ITGB3BP ITSN1 KATNIP KCNMA1 KIFC3 KLC1 KRABD3 LARP6 LENG8 LGALS3 LRPPRC LTBR MBD4 MEAK7 MED24 MEF2B MEF2D METTL26 METTL5 MGAT4B MGST1 MIB2 MICAL1 MIGA1 MLST8 MZT2B NABP1 NARF NDUFA10 NDUFA13 NEDD8-MDP1 NELFA NMNAT1 NOL10 NQO2 NR1H3 NUF2 NUP210 OCEL1 OGA OXR1 PAN2 PCGF5 PDLIM7 PEA15 PES1 PFDN5 PHF14 PHKB PHLDB3 PHTF1 PHYKPL PI4KB PIGP PLAUR PLCB2 PLXNB3 POLD1 POLD3 POM121 PPP2R2D PRELID2 PRH1 PRKRIP1 PRPF40A PRXL2A PSPH PSRC1 PTGES3L-AARSD1 PTK2 PTPRK PXN PYROXD2 RAB4A RBFOX2 RBM39 RCC1 REEP5 RGS9 RHOF RIC8A RNF181 RNF44 RNH1 RPL15 RPRD1B RPS3 SAFB SALL1 SCRIB SDF2 SF1 SIRPA SLC14A1 SLC25A37 SLC29A4 SMARCC2 SMIM26 SMS SMYD3 SMYD5 SNRPB SPATA20 SPINDOC SPNS1 SRP9 SRSF5 SSH2 SSX2IP ST6GAL2 STK32C SYNJ2 TEAD1 TGFB1 TK1 TMEM14B TMEM45A TMEM91 TMEM97 TPGS2 TPM1 TPM2 TPM3 TRAPPC12 TREX1 TRIO TRIP6 TRMU TTC31 TUBG2 TUBGCP4 TYMS U2AF1 UBASH3B UBE2K UBXN1 UBXN11 UCKL1 URI1 USP19 VPS11 VPS9D1 WDR90 WHR1 WLS XRCC2 YIF1A ZC3H13 ZC3H14 ZDHHC1 ZNF28 ZNF33B ZNF430 ZNF431 ZNF496 ZNF695 ZNF774 ZNF85 ZRSR2
Column: 41388_2025_3375_MOESM8_ESM.xlsx-Sheet1-Unnamed_11

Genes (110): ABCB4 ABHD4 ACIN1 ADCK1 ALG5 API5 APPL2 ARMCX5-GPRASP2 ARPC2 ASB3 ATP9B BDH1 BTF3L4 C11orf58 C1orf54 CBX2 CD33 CD47 CFAP298-TCP10L CLK3 CLK4 COL16A1 CYB561A3 DPP7 DROSHA DUS4L EFEMP2 EIF4E2 ELMO2 ENAH ERLEC1 FAM81A FBXO38 FRMD8 GABARAPL1 GAK GANC GGTLC2 GPNMB HMOX2 HSD11B1L INPP5K KIAA0586 KLHL20 KXD1 LEMD1 LRRC8E LTA4H MACROH2A1 MAPDA MAPK8 MECP2 MEF2B MOSPD1 MTURN NFIA NFIB NLRP3 NRG3 NSD3 NSMCE1 PARL PCBP2 PDXDC1 PHF7 PICALM PICK1 PNISR POLR1C POM121 PRAME PTK2 PUF60 R3HDM4 RAB3IL1 RARS2 RBM4B RECQL REPS1 RPH3AL RWDD1 RWDD3 SAP30BP SEC31A SEC61A2 SETD5 SLC25A26 SPATS2 ST7L STAU1 TADA2A THRB TMA16 TMEM161B TMEM9B TRAPPC8 TSG101 UBE2K UROD USP10 VMA12 VPS26C VRK3 XYLB ZC3HC1 ZCWPW1 ZHX3 ZNF207 ZNF461 ZNF584
Column: 41388_2025_3375_MOESM8_ESM.xlsx-Sheet1-Unnamed_12

Genes (185): AARS1 ABCC5 ABLIM2 ACSF3 AKIP1 AKT2 AMPD2 ANXA2 APBB2 APBB3 APEH APH1A ARHGAP23 ARL4A ASCC1 BAG6 BCL2L13 BDH1 BMPR2 BNIP1 C19orf12 C6orf141 CAPRIN2 CARM1 CCDC18 CD47 CDC7 CDIPT CELF1 CERS5 CFAP300 CHD3 CHEK2 CIBAR1 CLK1 CLK3 CLN6 CTDP1 DENND4A DENND5A DHX30 DHX36 DLG4 DMAC2 DMKN DNAJC11 DPP7 DPP9 DROSHA DYRK1B EMILIN1 FAHD2A FBXO22 FDPS GABPB2 GGT5 GK GOPC GTF2H2 GTF2H2C GUSB HAUS2 HENMT1 HM13 HNRNPK HSF1 HTRA2 IL17RB ILF3 IRF3 ITGB1BP1 IZUMO4 KARS1 KAT2A KBTBD2 KCNN1 LIF LRRFIP1 LTBR MADD MAGOH MAP4K2 MAZ MBNL1 MCL1 MED11 MEGF8 METTL26 METTL6 MFF MITD1 MKNK1 MRPL22 MRPL48 MTDH MTFR1 MTIF3 MZT2B NADSYN1 NCAPG2 NCAPH2 NCOR2 NDOR1 NDUFAF5 NIPSNAP2 NQO1 NT5C2 OCIAD2 OMA1 PCBP2 PCK2 PDCD10 PDLIM4 PDPR PEAK1 PFDN5 PGD PHF1 PIGP PIP5K1A PLCB2 PLOD1 PNKP POLR1C PORCN POT1 PPDPF PPIL3 PRMT2 PRMT7 PSMA4 PTBP2 QARS1 RANGRF RASSF7 REXO2 RHBDF1 RIDA RPAIN RPL23A RPUSD1 SAFB SAXO4 SCP2 SEL1L3 SGMS2 SHMT1 SHOC1 SLC25A11 SLCO4A1 SPC24 SPEG SPOP SPTLC2 SSBP4 STK25 STK39 STRN3 STXBP2 SUGP2 TBC1D22A TBC1D31 TECR TFR2 THADA TMEM50B TMX2 TPD52L1 TPD52L2 TPM1 TPX2 TRIO U2AF1 UCHL1 UNC50 UPF3A VEGFA WBP1 WDR62 WHR1 ZBTB20 ZNF185 ZNF385A ZNF821 ZSWIM7
Column: 41388_2025_3375_MOESM8_ESM.xlsx-Sheet1-Unnamed_13

Genes (213): ABCB7 ACAD10 ACOT9 ACSF3 ADA ADGRB2 AKAP10 AKT2 AKT3 ANXA2 AP1M2 AP3M2 ARFGAP2 ARHGEF1 ARHGEF19 ARHGEF9 ARL8A ASL BAG4 BEX3 BICDL1 BIN1 BMP1 BOLA3 BORA BPHL BPNT1 C19orf12 CACNG7 CARS2 CCDC112 CCDC148 CCDC57 CD46 CD58 CDC123 CDC16 CDCA3 CDH24 CDKN3 CEP164 CEP192 CEP63 CIZ1 CLK1 CNIH3 COLGALT1 CSNK1D CSRP3 CWC27 CYB5R4 CYP2D7 CYTL1 DBF4B DCAF6 DDX50 DENND5A DMKN DNAJC24 DNMT1 DONSON DPH7 DPP8 DST DTNB EEF1D ELAVL1 ELFN2 ELMOD3 ELP2 ELP6 ENSA EPS15L1 ESYT2 EZH1 FAM161A FANCA FHL1 FLNB FMR1 GGCX GLE1 GRB14 GTPBP10 HARS2 HAX1 HBS1L HMGCS1 HNRNPR HP1BP3 HROB ISY1-RAB43 ITGB3BP IZUMO4 JKAMP KHDRBS1 KIAA0232 KIF17 KMT2C KTN1 LETMD1 LHPP LRR1 LSM14A LSS LYRM1 MAD1L1 MAPKAP1 MCAM MDC1 MESD MFF MFSD8 MGRN1 MGST2 MLEC MLPH MTF2 MVD MYO19 MYO3A NAGK NCAM1 NDUFV3 NFIC NIN NME4 NSD2 NSFL1C OGFOD2 OSBPL6 PAFAH1B1 PANK3 PDCD7 PDLIM2 PGS1 PHF1 PHF20L1 PIP4K2C PKIG PLCB2 PMS1 POMT2 POT1 PPA2 PPP5C PPT2 PQBP1 PRIMPOL PRMT2 PTGES3L-AARSD1 PTGR2 PUM2 RAD54L RAP1GAP RBM38 RFFL RFT1 RHNO1 RIN3 RIPK1 RMP64 RPAIN RPL17 RPP38 SENP1 SETD5 SHKBP1 SIK3 SIPA1L1 SLC12A4 SLC25A35 SNRNP70 SNX7 SSBP3 SSH1 STX3 SUGP2 SUN3 SUV39H2 SYS1 TAPT1 TCF3 TEAD1 TJP1 TMEM134 TMX2 TOM1L2 TP53BP1 TPX2 TRADD TRMO TRMU TSFM TTC1 TTC23 TUBGCP6 TYK2 UBE2C UBN1 UBOX5 UBXN11 UBXN6 WARS1 XYLT2 YBX1 ZBTB35 ZCCHC8 ZDHHC4 ZFPM1 ZNF517 ZNF655 ZNF692
Column: 41388_2025_3375_MOESM8_ESM.xlsx-Sheet1-Unnamed_14

Genes (197): ACD ADAM15 ADNP AIP AKT2 AMDHD1 ANXA2 AP3S1 APEH ARFRP1 ATG4D ATP5F1C BCL7B BMP1 C4orf33 CALM1 CARD8 CBLB CBLL1 CCNYL1 CDK10 CDK4 CDK7 CDR2 CDS2 CFAP298 CFAP96 CHRNA9 CKLF CLK4 CLSTN1 CNN2 CNOT8 COP1 COQ2 CTBS CTSL CUL3 CXXC5 DAZAP1 DCAF17 DCLRE1C DCUN1D2 DDX19B DENND3 DHRS4 DHX57 DISP1 DLAT DLG1 DMPK DNM2 DOP1A DPH3 DPM1 DRAM1 DRC10 E2F6 ECHDC2 EIF4G2 ENSA EPDR1 ETHE1 EXOSC2 EXOSC9 FAM171A1 FHL2 FIP1L1 FLNA FLT3LG FTSJ1 FUBP3 GBF1 GPBP1 GTF2B H2AZ2 HAUS8 HMGN1 HNRNPAB HNRNPD HNRNPH1 IFT38 IFTAP IL17RC ILF3 KIF13B LIAS LMBR1L LRR1 LYRM1 MAP4 MAPKAPK5 MED31 MEIOB METAP1D MFF MFSD12 MMAB MPHOSPH9 MRTFA MT1E MTERF4 MVB12A MYBL1 NAA38 NARS2 NASP NBPF9 NCK2 NDRG2 NDUFB5 NDUFV3 NSL1 OARD1 OASL OCEL1 OMA1 OSBPL10 PDXDC1 PELO PEX14 PEX3 PGF PI4KB PKIB PLAC8 PLAU PLAUR PLEKHJ1 PNISR POLL PPP1R7 PPT2 PRH1 PSMD13 PTGES3 PTGR2 QPCTL RAB34 RAD17 RBIS RBM4B REPIN1 REPS1 RFFL RGS12 RITA1 RMP64 RPL17 RPL7L1 RWDD3 S100A13 SANBR SCG5 SEPHS1 SERAC1 SETD4 SGSM2 SIRAL1 SKA2 SLC16A4 SLC25A15 SNED1 SP140L SRRM1 SRSF7 STEAP2 STPG1 SUSD1 TASOR TCEA3 TDP1 TERF1 TFDP2 TIMM23B TM4SF19 TMC6 TMCC1 TMEM260 TRIM65 TRMO TRPV2 UBQLN1 UMPS UPF3B UROS VKORC1L1 VTI1A WDR90 WHR1 WIPI1 WSCD1 WT1 ZCCHC10 ZFAND5 ZFYVE19 ZNF821
Column: 41388_2025_3375_MOESM8_ESM.xlsx-Sheet1-Unnamed_15

Genes (40): ACOX1 ACTMAP ADAM9 ANXA2 APH1A ASF1B ATE1 BRF1 CDKN3 CEP70 COA1 DGUOK DPP8 ENKD1 EXOC7 FAM227B FRMD8 HNRNPA1 HNRNPA2B1 INPP5K LETMD1 METTL26 PPCDC PTK2 PTPA RAD51C RAP1GDS1 RDH11 RTN2 SAE1 SLC35D4 SPIDR SUMF2 TCF3 TFDP2 TRPV2 TTLL3 U2AF1L4 ZNF138 ZNG1E
Column: 41388_2025_3375_MOESM8_ESM.xlsx-Sheet1-Unnamed_16

Genes (53): ACYP1 ADAM15 ALG9 ANAPC16 ANXA2 ARIH2 ATP5F1C AURKA BACE2 BCL2L11 CAMTA1 CLN6 DHRS4 ENTREP3 GGCT GOLT1B GOSR2 GSK3B GUSB HAUS1 IFT22 IMMP1L KBTBD3 LCMT1 METTL26 NKIRAS2 NUP54 PAM PIGQ PMM1 PMM2 PRMT2 R3HDM2 RAB34 REXO2 RNF10 RPS19 SEMA6C SH3BGR SNRPD2 SPOP STK16 SZRD1 TBL1XR1 TDP1 TFPI TPD52L1 TSLIG3C TXNL4A U2AF1 VAPA VEGFA ZNF195
Column: 41388_2025_3375_MOESM8_ESM.xlsx-Sheet1-Unnamed_17

Genes (52): ABCD4 ACP6 ACTN4 ANKRD11 ANXA2 APTX ATXN3 BKGD CCNQ CDKN3 CENPI CEP20 CHLSN CTBP2 DAD1 DPAGT1 DRC8 ELMOD3 ETFA ETV4 EVA1A GPR137 HMBS HNRNPH1 KIAA1191 LETMD1 LRR1 LYPLA1 MAPKAP1 METTL26 METTL8 MRPL55 MSANTD3 NRM PDCD10 PHGDH PLD3 PPP1R1A PRR3 PXN RAD51C RPS2 SPG21 SPIDR SSBP3 SUMF2 TCF3 TCF7L2 TFDP2 TIMMDC1 TPM2 UBE2F
Column: 41388_2025_3375_MOESM8_ESM.xlsx-Sheet1-Unnamed_18

Genes (50): ACP1 ADAP2 ANXA2 ATG9A BCL7B CDK5RAP1 CEP20 CEP57L1 CNOT2 CNOT8 COPE COPZ1 ECHDC2 EPB41L2 GMFG H2AZ2 HAUS2 HNRNPH1 ITGB1BP1 JADE2 KIAA1191 KIFC3 LGALS3BP METTL26 MICOS10 NAP1L1 NDUFS4 PMM2 PPIH PRH1 PRMT2 RAD51D RAP1GDS1 REXO2 RHOT1 SEH1L SLC35B1 SOD2 SPP1 STAT6 SYNJ2BP-COX16 TFDP2 TIMMDC1 TMEM205 TMEM45A TMX2 TPM2 UROS XRRA1 ZFYVE27
Column: 41388_2025_3375_MOESM8_ESM.xlsx-Sheet1-Unnamed_19

Paper: PMC12183081 (part 3 of 3)
